Paper: PMC11582712
Gene lists read by software from the paper's tables and supplementary files (Rummagene). Names were converted to human gene symbols, whatever the organism studied; row order is not kept.

Column: 41598_2024_79095_MOESM1_ESM.xlsx-Supp_Table_1-Gene_Name
Genes (61): ABCG2 ANGPT2 ASPM BAX BRF1 CA2 CCDC88A CCNA2 CCNF CD320 CDC42 CDC6 CDKN2C CENPE COL11A1 COL12A1 COL1A1 COL3A1 COL4A5 COQ8A CPAMD8 CTSH EDN1 EIF4H EPB41L1 ESCO2 ETS1 FKBP10 FKBP5 GLUL GRIP1 IGHMBP2 KCNE3 KCNT1 KDR KIF11 KIF20A KIF4A LMNB1 LMO2 LRRC8A MAGED2 MMP14 MMP23B MYO6 NFKBIA NID1 PDXK PER1 PPM1K PTGIS RAB11A SLC14A1 SLC19A1 SLC24A4 TBX18 TEK TOP2A UMPS VEGFA WDR62

Column: 41598_2024_79095_MOESM1_ESM.xlsx-Supp_Table_2-Gene_Name
Genes (28): ADCY10 CALCRL CARD10 CATSPERT CFAP298 EDAR EDNRA FLI1 GPIHBP1 ID3 IGSF1 ITGB3 LEF1 LPIN1 LTBP4 MECOM MLF1 PLAU PLCB3 PLS3 POMC RSPH1 SEMA3D TGFBR2 THSD1 TMLHE TRPM6 VNN1

Column: 41598_2024_79095_MOESM1_ESM.xlsx-Supp_Table_3-Gene_Name
Genes (16): ANXA11 CASQ2 CD247 CRYM DTHD1 LCP1 LDHA MMP15 NOS1 PDE2A PIK3CD RDH12 SEMA3E SLC26A3 TCF7L2 TRPC6

Column: 41598_2024_79095_MOESM2_ESM.pdf-0-COL1A1
Genes (106): ABCG2 ADCY10 ANGPT2 ANXA11 ASPM BAX BRF1 CA2 CALCRL CARD10 CASQ2 CATSPERT CCDC88A CCNA2 CCNF CD247 CD320 CDC42 CDC6 CDKN2C CENPE CFAP298 COL11A1 COL12A1 COL1A2 COL3A1 COL4A5 COQ8A CPAMD8 CRYM CTSH DTHD1 EDAR EDN1 EDNRA EIF4H EPB41L1 ESCO2 ETS1 FKBP10 FKBP5 FLI1 GLUL GPIHBP1 GRIP1 HSD11B1 ID3 IGHMBP2 IGSF1 ITGB3 KCNE3 KCNT1 KDR KIF11 KIF20A KIF4A LCP1 LDHA LEF1 LMNB1 LMO2 LPIN1 LRRC8A LTBP4 MAGED2 MECOM MLF1 MMP14 MMP15 MMP23B MYO6 NFKBIA NID1 NOS1 PDE2A PDXK PER1 PIK3CD PLAU PLCB3 PLS3 POMC PPM1K PTGIS RAB11A RDH12 RSPH1 SEMA3D SEMA3E SLC14A1 SLC19A1 SLC24A4 SLC26A3 TBX18 TCF7L2 TEK TGFBR2 THSD1 TMLHE TOP2A TRPC6 TRPM6 UMPS VEGFA VNN1 WDR62
